Paper: PMC10837553
Source: Rummagene, which extracts columns of genes from supplementary tables. Genes are given as human symbols even where the study used another organism, and not in the table's order.

Column: mmc1.docx-0-GENE_SYMBOL
Genes (127): AARS2, ABCC9, ACAD9, ACADVL, ACTA1, ACTC1, ACTN2, AGK, AGL, ALMS1, ALPK3, ANKRD1, BAG3, BRAF, CALR3, CASQ2, CAV3, CAVIN4, CBL, CDH2, COX15, CPT2, CRYAB, CSRP3, CTF1, CTNNA3, DES, DMD, DNAJC19, DOLK, DSC2, DSG2, DSP, DTNA, ELAC2, EMD, EPG5, EYA4, FAH, FBXO32, FHL1, FHL2, FHOD3, FKRP, FKTN, FLNC, FOXD4, FOXRED1, GAA, GATAD1, GLA, GLB1, GNPTAB, GSN, GUSB, GYS1, HADHA, HEXB, HRAS, IDS, IDUA, ILK, JPH2, JUP, KRAS, LAMA4, LAMP2, LDB3, LMNA, MAP2K1, MAP2K2, MIB1, MLYCD, MYBPC3, MYH6, MYH7, MYL2, MYL3, MYLK2, MYOZ2, MYPN, NAGLU, NEBL, NEXN, NRAS, PKP2, PLN, PPA2, PRDM16, PRKAG2, PSEN1, PSEN2, RAF1, RBCK1, RBM20, RIT1, RYR2, SCN5A, SCO2, SDHA, SELENON, SGCB, SGCD, SGCG, SGSH, SHOC2, SLC22A5, SLC25A4, SPEG, SYNE1, SYNE2, TBX20, TCAP, TGFB3, TMEM43, TMEM70, TMPO, TNNC1, TNNI3, TNNI3K, TNNT2, TPM1, TRIM63, TSFM, TTN, VCL, XK

Column: mmc1.docx-0-ENSG_NUMBER
Genes (124): AARS2, ACAD9, ACADVL, ACTA1, ACTC1, ACTN2, AGK, AGL, ALMS1, ALPK3, ANKRD1, BAG3, BRAF, CALR3, CASQ2, CAV3, CAVIN4, CBL, CDH2, COX15, CPT2, CRYAB, CSRP3, CTF1, CTNNA3, DES, DMD, DNAJC19, DOLK, DSC2, DSG2, DSP, DTNA, ELAC2, EMD, EPG5, EYA4, FAH, FBXO32, FHL1, FHL2, FHOD3, FKRP, FKTN, FLNC, FOXD4, FOXRED1, GAA, GATAD1, GLA, GLB1, GNPTAB, GSN, GUSB, GYS1, HADHA, HEXB, HRAS, IDS, IDUA, ILK, JPH2, JUP, KRAS, LAMA4, LAMP2, LDB3, LMNA, MAP2K1, MAP2K2, MIB1, MLYCD, MYBPC3, MYH6, MYL2, MYL3, MYLK2, MYOZ2, MYPN, NAGLU, NEBL, NEXN, PKP2, PLN, PPA2, PRDM16, PRKAG2, PSEN1, PSEN2, RAF1, RBCK1, RBM20, RIT1, RYR2, SCN5A, SCO2, SDHA, SELENON, SGCB, SGCD, SGCG, SGSH, SHOC2, SLC22A5, SLC25A4, SPEG, SYNE1, SYNE2, TBX20, TCAP, TGFB3, TMEM43, TMEM70, TMPO, TNNC1, TNNI3, TNNI3K, TNNT2, TPM1, TRIM63, TSFM, TTN, VCL, XK

Column: mmc1.docx-1-Gene
Genes (177): AARS2, ABCA1, ABCB1, ABCC6, ABCG8, ACADVL, ACTN2, ADAMTS10, ADAMTS13, ADAMTS17, ADAMTS2, ADAMTSL4, ADD1, ADGRB3, ADRB2, AGL, AGT, AGXT, AKAP9, ALMS1, ALPK3, APOB, ARMC5, ARSB, ATP7A, BAG3, C4BPB, CACNA1C, CACNA1H, CACNA2D1, CAPN3, CASQ2, CASR, CEP19, CERKL, CETP, CFH, CFHR1, CLCNKA, CLCNKB, COL11A1, COL1A1, COL1A2, COL2A1, COL3A1, COL4A3, COL4A4, COX15, CPOX, CPT2, CREB3L3, CRPPA, CTNNA3, CUL3, CYP2B6, CYP2D6, CYP3A5, DES, DMD, DPP6, DSG2, DSP, DZIP1L, EFEMP2, EGFR, EGLN1, EIF2AK4, ENPP1, EPG5, ERCC6, ETFB, ETFDH, F2, F5, FBN1, FBN2, FGA, FGB, FKTN, FN1, GAA, GALNS, GANAB, GBE1, GLB1, GMPPB, GP6, GPIHBP1, GUSB, HEXB, HIVEP1, ITIH4, JUP, KCNE1, KCNE2, KCNJ5, KCNMB1, KLKB1, LAMA2, LAMA4, LDLRAP1, LEPR, LIPA, LIPI, LPA, LRP6, MEF2A, MEN1, MET, MTHFR, MTTP, MYBPHL, MYH11, MYH6, MYH7, MYLK, MYOT, NAGLU, NEXN, NOS3, NOTCH2, NOTCH3, NR3C2, PCSK9, PDE11A, PKD1, PKD2, PKHD1, PLIN1, PNPLA2, PPA2, PRDM16, PRKAR1A, PROCR, PYROXD1, RBM20, RET, RIT1, RP1, SALL4, SCN10A, SCN5A, SCNN1A, SCO2, SDC3, SERPINA6, SFTPA1, SFTPA2, SGCG, SGSH, SIM1, SLC12A1, SLC12A3, SLC37A4, SLC39A13, SLCO3A1, SMARCAL1, SMCHD1, SPEG, SYNE1, SYNE2, TBX5, THBD, THSD7A, TMEM43, TNNI3K, TOR1AIP1, TP53, TRDN, TRIM32, TTN, VCAN, VCP, WNK1, XYLT1, XYLT2, ZNF469
